Paper: PMC5988505
Gene lists read by software from the paper's tables and supplementary files (Rummagene). Names were converted to human gene symbols, whatever the organism studied; row order is not kept.

Column: main.nxml--Gene_symbol
Caption: analysis. Indeed, we confirmed such links between identified common regulators and phosphoproteomics measurements. (see **Table 4**)  Transcription factors found by the combined analysis of transcriptomics and phosphoprotyomics data. With the help of MATCH algorithm we identified overrepresented TF binding sites in promoters of differentially expressed genes (DEG) (from transcriptomics data). TRANSPAC PWM—name of the position weight matrix from TRANSFAC database which was used by MATCH; Yes-No ratio—the ratio of TF site frequency in promoters of DEG compared to the promoters of non-changed genes; p-value—statistical significance of the Yes-No ratio; Phospho Cytoplasm/Nucleus—detection of the phosphorypation of the TF in cytoplasm or in nucleus of the cells (p- phosphorylation was detected, p-up—phosphorylation was found increased upon treatment by RA, p-dn—decreased by RA)RelA-p65RXR-alphaSp1ctcfRXR-betaRNF96NF-YCSp3RREB-1COUP-TF2GKLFPATZ
Genes (12): RXRA CTCF NFYC NR2F2 SP3 RELA KLF4 TRIM28 RREB1 SP1 RXRB PATZ1

Column: main.nxml--TF_name
Genes (7): RXRB NFYC RREB1 RXRA TRIM28 KLF4 PATZ1

Column: mmc1.docx-2-antibody
Genes (230): SMAD1 HOXB4 MYBL1 RUNX1 RXRA PAX2 MECOM NHLH1 AR FOXQ1 LHX5 ERF FOXF2 MAFB ATF1 SATB1 E2F2 HOXA13 DBP LEF1 HSF1 FLI1 TCF12 CEBPA IRF9 PPARA RARG TFEB ZBTB33 FOXO1 OTX1 REST CEBPB MZF1 GLI3 KLF15 GMEB1 NFAT5 YY1 ARNT SPIB HOXA5 NR1I2 GATA1 KLF6 HOXA2 PITX1 BARX2 HOXA10 NKX2-5 ZBTB4 HNF1B HOXA11 CEBPG MEF2C HOXA4 NR4A2 TFAP2A BARX1 MYOD1 STAT5B ISL1 ELF3 TFCP2 DMRT2 IKZF1 MEIS2 FOXO3 XBP1 DMRT1 IRX2 GLI2 ETS1 ETV6 HOXB6 JUND PDX1 KLF11 CREB1 BHLHE40 ZBTB7B BARHL1 GZF1 FOXC1 HOXD1 PBX1 HOXB7 EHF SMAD2 ZNF143 HOXB13 LHX6 NKX2-2 IRX3 HES1 NKX2-1 USF2 HOXC13 POU2F2 GATA2 NFE2 GATA4 HSF2 GLIS2 MEF2A IRX5 KLF13 CDX1 MSX2 ELF1 NR5A2 ZNF263 FOXK1 TBXT HOXA9 HOXC8 CUX1 CREM UBP1 E2F3 RFX1 MAFK ESR1 HNF4A NR3C1 GATA3 BBX PPARG TP73 EGR1 LHX2 HOXA6 YBX1 EOMES ZNF217 STAT5A CDX2 MYF6 HIF1A HOXC11 SREBF2 TBP HOXA1 JUNB STAT1 BCL6 ATF2 STAT4 SP1 HOXD13 NR2F6 PRDM1 ATF3 NR2E3 FOXA2 VDR FOXO4 BHLHE41 RFX7 HBP1 ZIC2 IRF2 ESRRA HOXB5 STAT3 NFYC MITF FOXP1 BACH1 FOSL1 HOXC6 HMGA1 ELF2 ALX4 ASCL2 ISL2 SOX2 HOXA7 IRF1 GATA6 FOXM1 EGR2 SP3 HNF1A NKX2-3 ELF4 FOXJ2 MSX1 MNX1 HOXD11 NKX6-1 LHX4 SREBF1 TGIF1 KLF3 MEF2D SOX9 NFATC4 CTCF NFIL3 EVX1 DLX1 TCF7L2 NFYA GLI1 ATF5 CEBPE SRF IRF8 NFE2L2 E2F4 FOXF1 SOX4 DLX2 TAL1 ETV7 HOXB8 FOXP3 HOXD9 HINFP STAT6 TCF7L1 SP2 RORA LHX3 FEV LMX1B IRF3 KLF4 PLAG1
